Paper: PMC11343471
Source: Rummagene, which extracts columns of genes from supplementary tables. Genes are given as human symbols even where the study used another organism, and not in the table's order.

Column: pbio.3002739.s017.xlsx-S5B-S5B_Fig_Relative_gene_expression_of_all_differential_expressed_genes_upon_SAMD1_KO
Genes (851): TSPAN5, NUPR1, HUNK, DUSP16, BACH2, CAMK4, SYT7, NOTUM, GUCY1A1, GAPDHS, LRRC75B, DENND2B, KLHL24, VCAN, GRIN3B, PRDM16, FIBCD1, KIAA0319, JAG2, PPME1, LAMB1, DPY19L3, IL12A, DLG4, SEPTIN3, CLSTN3, TP53INP1, COL3A1, SMPDL3B, EML1, FAM81A, RCOR2, PAPPA2, ANKRD13B, HTR7, GPR4, CACNA1D, RBM24, NALF1, GALNT6, FRMD4A, MDFI, PTPRB, RHBDL3, CD24, CRABP1, SPRY1, NOG, MILR1, GALNT16, MEGF6, BOC, STARD8, MDGA1, CLMB, FRMD5, CYP1B1, LTBP3, C2CD3, ZEB1, IFIT2, RBM47, ENO2, NFIA, SLCO3A1, WNK4, TMEM150C, ZFHX2, GFOD1, RPS6KA3, ARHGDIG, DOCK3, ANO1, CBLB, MAGED1, FHL3, EOMES, UNC5B, GPRC5B, NAV2, VLDLR, GNAO1, INHBB, RNF141, ADRA2C, ZBTB46, ACVR1C, PDLIM2, CCDC170, GPX3, IGFBP6, LRRN4, P3H2, WIPF3, GEMIN8, SPTBN2, SATB1, DPYSL2, PRTFDC1, PROCR, MED12L, PRICKLE1, STXBP1, LYPD6, DSC3, RASGRP1, LOXL4, PRR36, BCAM, JAG1, AFF3, SH2D5, PRKN, CHAC1, IL1A, SYNGR1, MCAM, GAB2, GPR27, ASTN1, STXBP6, STK32B, BEST3, FOXF1, INKA2, PTPRU, LAT2, DOK3, RASSF5, TGFA, H2AC25, ADAM19, ATP9A, HOXC8, LRRK1, FOXP1, PORCN, KCTD12, KCNQ4, ITGB8, SLC9A7, TNNC1, JADE3, NT5M, ZFYVE28, PRKCE, RIMS4, MSX2, VEPH1, CST6, MAN2A1, BMF, CREB3L1, SEMA6B, PPFIBP2, KLHL13, MAP3K7CL, AHNAK2, SH3BP5L, EML5, RBP1, PDE12, CTIF, SPHK1, PARM1, WWC1, ITM2A, ADRB2, GLA, ADAP1, ALDH1A3, IL6R, SLC4A3, KCNJ12, HCN2, ZNF114, FAM124A, PRSS12, CRACD, ROGDI, HTR1B, SPCS3, SLC16A14, TBC1D8, NRARP, AIF1L, SLC43A2, SNTB1, RRAGD, PDX1, PKP2, GRID1, SYT9, BIRC3, IKZF2, HEY2, ZNF214, ANK2, ANTXR2, SLCO4A1, TRPS1, SFMBT2, CAMK2N1, NR4A2, PDZD2, TTC9, SEMA7A, PTPRR, CES4A, KCNIP3, XPA, REEP2, ALDOA, FRAS1, SAMD5, MKX, SYNGR3, UCP3, TNIK, RNF144B, LONRF2, NDST1, PRICKLE3, STK39, GDF15, RUNX2, KDM7A, CELSR1, HCFC1R1, INSM1, TSPAN13, CHN1, BARX2, KLHL26, TPK1, SYTL3, CGN, STYK1, GPR173, METRN, CCDC74B, HSPG2, ADAMTS12, DOP1B, GBP3, HEY1, NFKB2, FRY, MYLK, NICN1, HOXB2, SRPX, GLIS3, RNF125, PURA, LMO2, HSPB8, SOX2, ZNF423, SLC12A8, CCN2, AXIN2, BACE2, DOCK8, MARCKSL1, PDE4D, TUBA1A, JCAD, SIRPA, TRIB2, PAX2, ADM2, HOXB6, CALHM3, GNAZ, MYEOV, MAN1A1, STOX1, FEZ1, FUT8, MNS1, EPHB2, SH2D3A, DMD, MAGEB17, STRA6, CHST14, FZD7, MORN3, RAC3, DHRS3, TARBP1, ABCG1, PID1, GJB3, TMEM40, CYS1, MFAP3L, SYT12, COL17A1, PLCD1, GFI1, CNTNAP1, RPS6KL1, STOX2, AK7, KIAA0040, PTPRZ1, B3GNT3, COLGALT2, IKZF1, EDIL3, NTN1, KCNQ3, DYSF, GCNT4, LBH, ASPNAT, PLCH1, ZHX2, BHLHE40, GRAMD1C, KRT7, KIF17, ZNF618, SCN9A, VIPR1, FGFR4, ITM2C, CBR3, SLC16A6, CD274, FHOD3, CXXC5, ALDH3B1, SSBP3, TOX, HOOK1, NEURL1, TEF, OSBPL6, MBTPS2, TSPYL2, FOSL2, SYNE2, UAP1, CCDC85A, ZBTB42, DSC2, TCF7L1, IFFO1, RINL, RHOBTB1, H2BC11, APOL1, GAD1, KCNH2, PKIB, CRIP2, WNT5A, BCAN, TAGLN, PPM1H, LEPR, LMF1, C11orf68, DOCK9, SNX10, RNF182, P3H3, TMEM92, GNAL, ADM, MTARC1, CLIC5, PCDH1, CRACDL, TRAM2, SMIM14, PLEKHH2, TNFRSF9, BMP2, BCL3, LEF1, TTC21A, LZTS1, AKR1E2, VASH2, BEND3, ACSS2, BACH1, GOLT1A, KRTAP4-8, LDLRAD4, CA8, CPT1A, UST, SHROOM2, PRELP, KCNK1, PPP1R9A, SULF2, KCND3, PLAU, PGAP1, SPRY4, OGDHL, CCDC74A, MMP15, SLC9A2, RBM3, NDNF, PTHLH, GSN, KCTD1, PDGFD, FRMD6, SEMA3E, MAPT, MAML3, BCOR, IGFBPL1, SOX4, CHST13, LZTFL1, PDGFB, MST1R, CRMP1, ULBP1, TTPA, ARNT2, KLF12, H2AC6, PPM1E, PAX6, NR3C2, SYT17, TTPAL, COBL, DCBLD2, MOSPD2, CPEB2, ACOT4, SFMBT1, RAB3B, ARSG, NUDT11, INPP4B, ATXN1, CDKL5, HID1, PALM2AKAP2, MRAS, PELI1, TTLL7, DNAH5, SOX9, TBL1X, CHMP4C, SORL1, FAM227A, PCDH7, GREB1L, ARHGEF6, DDIT3, TENM3, DALRD3, ADAMTS9, ABCA1, INSYN2B, MAP3K5, FOXL1, EEPD1, SERTAD4, MAMDC2, MARCKS, FZD3, BHLHE41, ATP6V0A4, ZNF165, MBNL3, IFT140, CSF1, PDIA2, PLXNB1, ADGRA2, ALOXE3, KSR2, SV2A, PMP22, PLPP3, HAS3, RPS6KA2, H2BC21, HRK, RARG, SH3TC2, HK2, KITLG, LTBP1, CYP7B1, ASNS, CXADR, NELL2, JUNB, SSBP2, FTH1, EIF4E3, JPH3, EFNA2, EBF4, ARFGEF3, ARHGDIB, ENTREP2, STEAP1, TCP11L2, RASAL2, VAV1, FZD8, ROBO1, STX3, DENND5B, N4BP2L1, VWDE, WDR19, APLP1, PPIL6, H6PD, MLLT11, BCL11B, APLN, C6orf132, SOX8, DLL4, HOXB5, PRR16, MAN1C1, MOCS1, FGD1, ZC3H6, PDE2A, CARS1, RTN1, SAMD12, ACADS, SLC4A4, THBD, RELL2, IGFBP2, SACK1A, ADCY5, FOXO1, FKBP7, SEMA3B, CHRM3, CALD1, ZDHHC11B, CACNA2D2, CTXN1, CYP26B1, WNT7A, DNM1, DIPK2A, FAM171A1, CASP3, WSCD1, ENOX1, HDAC5, COL4A2, TSPAN12, HOXB9, GPER1, FAM120C, ST3GAL1, PIK3IP1, PRKG1, TPPP, CD109, THNSL2, ABHD15, CERS1, LGALS1, TMEM98, SDK1, GPLD1, S1PR1, THSD4, DIP2C, ERICH5, PODXL, IDH2, KIF5C, SHANK1, ABCA5, SIX2, CDCP1, APLF, ITGB5, ETNPPL, AMDHD1, TFPI, PIP5K1B, TMEM8B, TMEM184A, MISP3, KCNS1, HOXB8, CCDC171, TMEM17, SAMD1, MAF, RNF145, FOXA1, TRIB1, GPR137B, CLIC4, TACSTD2, RBKS, NWD1, MYH14, PPARG, TMEM117, B4GALT5, YPEL1, RASGEF1C, NKD1, MAGEH1, GRK5, TENM2, PLOD2, MREG, FAM167A, ARG2, PHKA2, CCDC80, SLC25A29, BCL9L, BLVRA, EXPH5, RELB, POU3F2, PHLDA3, EFNB2, DTX3, ELAPOR1, PLEKHO1, PDLIM3, HOXB3, GREB1, WNT9A, EPB41L4A, SPACA9, PRAF2, ETS1, AKAP6, SMARCD3, GJA3, ULK4, TMEM255B, TLN2, SLC35B4, MSX1, TRPC6, DUSP1, FREM2, HTRA1, PLEKHG1, WDR45, EML6, RASSF2, SLC2A3, PLSCR4, ZNF521, NRCAM, ENTREP1, TENM4, NR4A3, TRAPPC6A, VSTM1, HOXA13, CAVIN3, PAG1, MAP3K15, MYCL, GPC4, MFSD6, HDAC6, MAGI1, LYRM9, VASH1, TGFB3, USP11, MEX3B, NANOS1, ZNF714, RHOU, DOCK11, CTHRC1, EXT1, MLKL, GPR17, GAS1, CHST11, FGF1, GAREM1, C2orf72, TNS2, TGM2, NLRP3, ADAM23, ICA1L, NSG1, GPC1, FAM20C, PPM1M, RNF157, GDF7, NPR1, SIPA1L2, ADM5, CETN2, CALHM4, UGCG, PALM, FILIP1, PIP5KL1, CCNJL, SLC37A1, L3MBTL3, HECW2, KIF3C, FAXC, TTC6, LIMK2, CCDC191, CBLN1, PLPP2, WNT11, ZSWIM5, STX11, GPR153, TMEM158, TRPM2, PLEKHA7, NAV3, RIMKLA, ADGRG2, SYK, ANKRD29, PPM1L, MPZL3, ANO8, SCN1B, TNS3, TENT5A, BAIAP2L1, CLPTM1L, NKAIN1, MAMLD1, KAZN, ZNF704, ZNF469, ATP8A2, MME, GATA6, SMAD9, BATF3, PLA2R1, SLFN13, RAB20, SLCO5A1, CDH2, ANK1, RAB31, ANKRD33B, CMTM3, LIMCH1, OSBPL1A, DACH1, LARGE2, KCNQ1, KCNK13, ATP8B1, ITPR1, ALDH1L2, HOXB4, LMCD1, SIRPB1, EPS8, IL17RD, BCLAF3, DHFR2, RBPMS2, ITGB3, HAGHL, MTSS1, GRPR, PITPNC1, ST8SIA6, ADGRB2, JPH1, TRIB3, DLG3, CTTNBP2, FOXD1, AASS, GBP2, OXTR, PDK3, ANXA3, RAB6B, CABLES1, HSPA12A, AMIGO2, NIPAL1, ADGRG6, CENPV, IGFBP4, HES6, MAP7D3, CASZ1, ELFN1, SLC36A1, PDE5A, TUFT1, FAM43A, RTN2, ETV1, TGFB2, CCDC39, RPGR, GRHL1, SYNM, RBPMS, BMP7, GSTA4, NALCN, SDHA, DRC3, LSR, JAZF1, NR2F1, HOXC5, IGSF3, ADGRL2, HS6ST3, EFR3B, OSCP1, DIXDC1, PCK2, MTMR7

Column: pbio.3002739.s017.xlsx-S5D-S5D_Fig_Normalized_gene_expression_of_genes_in_the_EMT-related_gene_set_used_for_GSEA
Genes (182): PLOD2, PDLIM4, FSTL1, TIMP1, GREM1, SGCG, SLIT3, TGFBR3, SNAI2, FZD8, CALD1, SLIT2, BDNF, FGF2, THBS2, DAB2, FUCA1, IGFBP3, CDH11, SLC6A8, WNT5A, SGCB, JUN, FERMT2, MSX1, BMP1, IGFBP4, ECM2, DKK1, MEST, NNMT, GJA1, ANPEP, COMP, FBN1, MMP3, LOXL2, CD44, ITGB1, THY1, THBS1, ACTA2, MGP, MMP2, SDC1, IGFBP2, CTHRC1, GAS1, LAMA3, TGFB1, VIM, RHOB, NT5E, COL6A3, VEGFA, LGALS1, IL6, COL5A2, TPM1, DST, COL3A1, ITGB3, CDH2, PCOLCE2, GPX7, WIPF1, INHBA, SERPINH1, LAMA1, GADD45A, PTX3, FAS, MATN2, CXCL1, LRRC15, PMEPA1, CXCL6, TNFRSF12A, CD59, COL5A1, MCM7, POSTN, CALU, CCN2, GADD45B, COL12A1, PVR, FBLN1, SDC4, OXTR, LOXL1, PMP22, GLIPR1, FSTL3, PPIB, MMP14, COL8A2, LAMA2, GEM, TNFRSF11B, CAPG, CAP2, CRLF1, SNTB1, SAT1, PTHLH, ENO2, P3H1, MAGEE1, ITGAV, NID2, PFN2, ABI3BP, COL6A2, TNFAIP3, MFAP5, LAMC1, SFRP1, HTRA1, PLOD1, GPC1, ID2, COL1A1, LRP1, FN1, MYLK, ADAM12, FBN2, PLOD3, FLNA, COL7A1, COL16A1, DPYSL3, MATN3, BASP1, TGM2, SERPINE2, IL15, MYL9, FOXC2, EDIL3, TPM4, COL4A2, QSOX1, FBLN2, COL11A1, TNC, COL1A2, LOX, ECM1, VCAN, SCG2, CDH6, SERPINE1, ITGA5, TPM2, PLAUR, IL32, MMP1, CCN1, LAMC2, FBLN5, COLGALT1, NOTCH2, SPOCK1, TGFBI, APLP1, PCOLCE, RGS4, SPARC, COPA, COL5A3, COL4A1, TAGLN, ITGA2, EMP3, AREG, PDGFRB, EFEMP2, SFRP4, ITGB5, CXCL8

Column: pbio.3002739.s017.xlsx-S5D-Unnamed_8
Genes (41): WNT11, MSX1, WNT5A, CTNNB1, TBX1, CTNNBIP1, BMPR1A, OSR1, FGF9, FOXF1, BMP7, SMO, NFIB, LRP5, STAT1, ZEB1, DCHS1, DCHS2, IRS2, GPC3, IHH, LMNA, SHOX2, BMP4, SHH, SIX1, ARHGAP5, SIX2, TGFBR2, SOX9, CHRD, TBX2, PHF14, PDGFA, SYNE1, MYC, FGF7, WNT2, KDR, BMP2, FGFR2

Column: pbio.3002739.s017.xlsx-S5D-Unnamed_16
Genes (52): ROBO1, SNAI2, GATA5, TBX2, MSX2, SMAD4, BMP2, ENG, WNT11, ACTC1, TGFBR2, FOXC2, TGFBR1, BMP7, LEF1, NOS3, MDM2, ACTA2, DCHS1, SMAD3, CPLANE2, TGFB1, RBPJ, BMPR1A, NOTCH1, TGFB3, WNT5A, ACVR1, MSX1, SMAD2, APC, BMP5, BMP4, MYC, NOG, OSR1, TBX3, ROBO2, FOXC1, EXOC4, TGFB2, ACTA1, TAF10, ACTG2, SNAI1, MDM4, HEY1, SOX9, ACVRL1, FOXF1, ISL1, FGF8

Column: pbio.3002739.s017.xlsx-S5E-S5E_Fig_Normalized_gene_expression_of_EMT-related_genes_based_on_RNA-Seq_data_in_PaTu8988t_cells
Genes (10): BMP4, BMP7, WNT11, SOX9, SOX4, ZEB1, NTN1, VCAN, WNT5A, BMP2

Column: pbio.3002739.s017.xlsx-S11A-Unnamed_6
Genes (5): MMP15, CDH2, CBLN1, FBXO11, L3MBTL3

Column: pbio.3002739.s017.xlsx-S11A-Unnamed_18
Genes (5): SAMD1, CBLN1, MMP15, CDH2, L3MBTL3
